Paper: PMC3901377
Source: Rummagene, which extracts columns of genes from supplementary tables. Genes are given as human symbols even where the study used another organism, and not in the table's order.

Column: 1751-0147-56-2.nxml--Cluster
Caption: Of the **1**  Cluster and pulsotype prevalence (numbers (n) and proportions (%)) of Staphylococcus aureus isolates (n = 185) from cases of veterinary-treated clinical mastitisC1C2C3C4C5C6C7C8C9C10C11C12C13C14C15C16C17C18
Genes (11): BBS9, C12orf57, C2, C3, C4A, C5, C6, C7, C9, PLAC8, SUPT20H
